Paper: PMC11589680
Gene lists read by software from the paper's tables and supplementary files (Rummagene). Names were converted to human gene symbols, whatever the organism studied; row order is not kept.

Column: 41467_2024_54583_MOESM3_ESM.xlsx-Fig_5a-c_TMT_PM_proteomics-Gene_Symbol
Genes (2131): AAAS, ABCA2, ABCB6, ABCB7, ABCC1, ABCD1, ABCD3, ABCE1, ABCF1, ABCF2, ABCF3, ABHD16A, ABLIM1, ACAA1, ACACA, ACAD9, ACADVL, ACAT1, ACLY, ACO2, ACOT8, ACOT9, ACP1, ACSF3, ACSL3, ACSL4, ACTA2, ACTB, ACTN1, ACTN4, ACVR1, ADAM10, ADAM15, ADAM17, ADAM9, ADAMTS1, ADAR, ADGRE5, ADGRG1, ADRM1, AFG3L2, AGBL1, AGK, AGMAT, AGPAT1, AGPAT5, AGPS, AGRN, AHCY, AHNAK, AHNAK2, AHSA1, AIFM1, AIMP1, AIMP2, AK3, AK5, AKAP12, ALB, ALCAM, ALDH18A1, ALDH1B1, ALDH2, ALDH3A2, ALDH4A1, ALDH7A1, ALDOA, ALDOC, ALG1, ALG11, ALG12, ALG2, ALG3, ALG5, ALPI, ALPL, ALPP, ALYREF, AMIGO1, AMIGO2, ANAPC7, ANK3, ANKH, ANKLE2, ANKRD26, ANO10, ANO6, ANPEP, ANTXR1, ANXA1, ANXA11, ANXA2, ANXA3, ANXA4, ANXA5, ANXA6, ANXA7, ANXA8, AP2A1, AP2B1, AP2M1, AP2S1, AP3D1, AP3M1, API5, APMAP, APOOL, APRT, APTX, ARF3, ARF4, ARF5, ARF6, ARFGAP1, ARG1, ARHGDIA, ARHGEF2, ARL1, ARL2, ARL6IP4, ARL6IP5, ARL8A, ARMC1, ARMCX2, ARMCX3, ASPH, ATAD1, ATAD3A, ATAD3B, ATL3, ATP11C, ATP13A1, ATP1A1, ATP1A2, ATP1B1, ATP1B3, ATP2A2, ATP2B4, ATP5F1A, ATP5F1B, ATP5F1C, ATP5F1E, ATP5MC3, ATP5MF, ATP5MG, ATP5PB, ATP5PO, ATP6V1E1, ATP6V1H, ATP9A, ATPSCKMT, ATXN10, ATXN2L, AUP1, AURKA, AURKAIP1, AURKB, AXL, AZGP1, B2M, B3GALT6, B4GALT1, BAG1, BAG2, BAIAP2, BASP1, BCAM, BCAP31, BCAT2, BCKDHA, BCKDHB, BDH1, BICD2, BLMH, BLVRA, BPIFA3, BPIFB1, BPTF, BRD10, BSG, BST2, BTF3, BTG3, BTN2A1, BTN3A1, BUB3, BUD23, BUD31, BYSL, BZW1, C11orf98, C19orf53, C1QBP, C1orf167, C1orf174, C1orf35, C4BPA, C5orf15, C5orf24, C8orf33, CA12, CA9, CACNA2D1, CAD, CADM1, CADM4, CALD1, CALM3, CALML3, CALR, CALU, CAMK2B, CAND1, CANX, CAP1, CAPN1, CAPN2, CAPNS1, CAPRIN1, CAPZA1, CAPZA2, CAPZB, CASK, CAT, CAV1, CAVIN1, CBLB, CBR1, CBX3, CBX4, CBX5, CBX8, CC2D1A, CCAR1, CCAR2, CCDC124, CCDC137, CCDC175, CCDC47, CCDC59, CCDC86, CCN1, CCN2, CCT2, CCT3, CCT4, CCT5, CCT6A, CCT7, CCT8, CD109, CD151, CD276, CD33, CD44, CD46, CD47, CD55, CD58, CD59, CD70, CD81, CD83, CD9, CD99, CDA, CDC42, CDC50A, CDC5L, CDC73, CDCP1, CDH10, CDH13, CDH2, CDIPT, CDK1, CDK2, CDK4, CDK9, CDKN2A, CDKN2AIP, CEBPZ, CELSR1, CELSR2, CEMIP2, CENPV, CEPT1, CERS2, CETP, CFAP20, CFH, CFL1, CHCHD3, CHD2, CHLSN, CHMP5, CHRM5, CHTOP, CIRSR, CISD1, CISD2, CKAP4, CKAP5, CKB, CKLF, CLIC1, CLIP2, CLMP, CLPB, CLPTM1L, CLPX, CLTC, CLU, CMTM6, CNBP, CNDP2, CNN2, CNNM2, CNNM3, CNNM4, CNOT1, CNOT12, CNP, CNPY2, COASY, COG6, COL15A1, COL18A1, COL4A1, COL8A1, COLGALT1, COMT, COMTD1, COPA, COPB1, COPG1, COQ10A, COQ8B, COX11, COX4I1, CPLX1, CPM, CPNE1, CPNE2, CPNE3, CPS1, CPSF6, CPSF7, CPT1A, CREB1, CREBRF, CRIP1, CRIP2, CRIPT, CRKL, CRTAP, CS, CSE1L, CSNK1A1, CSNK1D, CSNK1E, CSNK1G3, CSNK2A2, CSPG4, CSRP1, CSRP2, CST3, CSTA, CSTF1, CTNNA1, CTNNB1, CTNND1, CTNND2, CTPS1, CTSA, CTSZ, CTTN, CUL4B, CWC15, CXADR, CYB5R1, CYB5R3, CYBA, CYC1, CYCS, CYFIP1, DAG1, DAGLB, DAP3, DARS1, DARS2, DAZAP1, DBN1, DBR1, DCAF13, DCAKD, DCBLD1, DCBLD2, DCD, DCXR, DDB1, DDOST, DDX1, DDX17, DDX18, DDX19B, DDX21, DDX27, DDX28, DDX31, DDX39A, DDX3X, DDX47, DDX49, DDX5, DDX50, DDX52, DDX54, DDX55, DDX56, DDX6, DDX60, DECR2, DEGS1, DEK, DERL1, DERL2, DERPC, DGKA, DHCR24, DHCR7, DHFR, DHRS7B, DHX15, DHX29, DHX30, DHX36, DHX40, DHX9, DIMT1, DIS3, DLD, DLG1, DLG3, DLG5, DLST, DLX2, DMBT1, DMTN, DNAJA1, DNAJA2, DNAJA3, DNAJB11, DNAJB4, DNAJC10, DNAJC11, DNAJC16, DNASE1L1, DNM3, DOLPP1, DPM1, DPY19L1, DPY19L4, DRG1, DRG2, DROSHA, DSG1, DSG2, DSP, DSTN, DUT, DVL2, DYNC1H1, DYNLL1, EARS2, EBNA1BP2, ECE1, ECH1, ECHDC1, ECHS1, ECI2, ECPAS, EDF1, EDIL3, EEF1A1, EEF1A2, EEF1B2, EEF1D, EEF1G, EEF2, EEFSEC, EEIG2, EFCAB3, EFNA5, EFNB1, EFTUD2, EGFR, EHD1, EHD2, EIF1AY, EIF2AK2, EIF2B1, EIF2S1, EIF2S2, EIF2S3, EIF3A, EIF3B, EIF3CL, EIF3D, EIF3E, EIF3F, EIF3H, EIF3I, EIF3L, EIF3M, EIF4A1, EIF4A3, EIF4B, EIF4E, EIF4E2, EIF4ENIF1, EIF4G1, EIF4G2, EIF5A, ELAC2, ELANE, ELAVL1, ELOA2, ELOVL1, EMC1, EMC3, EMC4, EMC7, EMD, EMG1, EMP2, EMP3, ENDOD1, ENG, ENO1, ENO3, ENPP1, EPB41L1, EPCAM, EPDR1, EPHA2, EPHA5, EPHA7, EPHB2, EPHB4, EPHX1, EPM2AIP1, EPPK1, EPRS1, EPS15, ERAL1, ERBB2, ERBIN, ERCC3, ERGIC1, ERGIC2, ERI1, ERLIN1, ERLIN2, ERP29, ESAM, ESYT1, ESYT2, ETF1, ETFA, ETFB, EVA1C, EWSR1, EXD2, EXOSC1, EXOSC10, EXOSC3, EXTL2, EZR, F11R, FABP5, FADS1, FADS2, FADS3, FAF2, FAHD1, FAM120A, FAM171A2, FAM234A, FAM32A, FAR1, FARS2, FARSA, FARSB, FAS, FASN, FASTKD4, FAU, FBL, FBLN1, FBXL20, FBXO22, FCF1, FCGRT, FEN1, FERMT2, FGF2, FH, FHL1, FHL2, FIGNL1, FIP1L1, FITM2, FKBP11, FKBP8, FLG, FLG2, FLNA, FLNB, FLOT1, FLT4, FMN2, FMNL2, FMR1, FN1, FN3KRP, FNDC3B, FOLR1, FOXRED1, FRG1, FSAF1, FSCN1, FTSJ1, FTSJ3, FUBP3, FUS, FXR1, FYTTD1, FZD1, FZD6, G3BP1, G3BP2, G6PC3, G6PD, GADD45GIP1, GALK1, GALNT2, GANAB, GAPDH, GAPVD1, GAR1, GART, GATAD1, GATB, GCAT, GCN1, GEMIN5, GET1, GFPT1, GGCX, GGH, GGT1, GHITM, GIGYF2, GIPC1, GLIPR1, GLS, GLT8D1, GLUD1, GLYR1, GMPS, GNA11, GNA13, GNAI2, GNAI3, GNAS, GNB1, GNB1L, GNL2, GNL3, GNL3L, GNPAT, GOLGA1, GOLGB1, GOLPH3, GOLT1B, GOT2, GPAA1, GPAT4, GPC1, GPD2, GPI, GPR158, GPX1, GPX4, GPX8, GRB2, GREM1, GRWD1, GSK3B, GSN, GSPT2, GSR, GSTK1, GSTM3, GSTP1, GTF2E2, GTF2I, GTF3C4, GTPBP10, GTPBP4, GULP1, GUSB, H1-10, H1-2, H1-3, H1-4, H1-5, H2AC20, H2AC21, H2AX, H2AZ1, H2BC12, H2BC26, HACD2, HACD3, HACL2, HADH, HADHA, HADHB, HAGH, HAT1, HAX1, HBD, HCFC1, HDAC2, HDGF, HEATR1, HELLS, HFE, HK1, HK3, HLA-A, HLA-B, HLA-C, HLTF, HM13, HMGA1, HMGB1, HMGB2, HMGCL, HMGN1, HMGN2, HMGN3, HMGN4, HNRNPA0, HNRNPA1, HNRNPA2B1, HNRNPA3, HNRNPAB, HNRNPC, HNRNPD, HNRNPDL, HNRNPF, HNRNPH1, HNRNPH2, HNRNPH3, HNRNPK, HNRNPL, HNRNPLL, HNRNPM, HNRNPR, HNRNPU, HNRNPUL1, HNRNPUL2, HP1BP3, HPCAL1, HPDL, HPRT1, HRNR, HS2ST1, HSD17B10, HSD17B11, HSD17B12, HSD17B4, HSDL1, HSDL2, HSP90AA1, HSP90AB1, HSP90B1, HSPA1B, HSPA5, HSPA8, HSPA9, HSPB1, HSPB2, HSPD1, HSPE1, HSPG2, HTATIP2, HTRA1, HUS1, HYOU1, IARS1, IARS2, IBA57, ICAM1, ICAM2, ICAM5, IDH2, IDH3A, IDH3B, IDH3G, IFI27, IFRD2, IFT140, IGF1R, IGF2R, IGFBP7, IGSF3, IGSF8, IKBIP, IL12RB1, IL1RAP, ILF2, ILF3, ILK, IMMP2L, IMMT, IMP3, IMP4, IMPDH2, INF2, INPP5K, INTS7, IPO5, IPO7, IQGAP1, ISCA1, ISG15, ISG20L2, ITGA1, ITGA10, ITGA11, ITGA2, ITGA3, ITGA5, ITGA6, ITGAV, ITGB1, ITGB4, ITGB5, ITIH2, ITM2B, ITPA, ITPR1, JAGN1, JCHAIN, JUP, KARS1, KAT2A, KCNN4, KCTD18, KDELR1, KHDRBS1, KHSRP, KIAA1671, KIF20A, KIF22, KIF23, KIF5B, KIFC1, KIRREL1, KLC2, KLF16, KLF4, KMT2C, KPNA2, KPNA4, KPNA6, KPNB1, KRAS, KRR1, KRT1, KRT10, KRT13, KRT14, KRT16, KRT17, KRT18, KRT19, KRT2, KRT31, KRT4, KRT5, KRT6A, KRT6B, KRT7, KRT73, KRT77, KRT8, KRT80, KRT81, KRT85, KRT9, KRTCAP2, L1CAM, L2HGDH, LAMA4, LAMA5, LAMB1, LAMC1, LAMP1, LANCL1, LARP1, LARP4, LARS1, LARS2, LASP1, LBR, LCLAT1, LCN1, LCN10, LCN2, LDHA, LDHB, LEMD2, LEMD3, LENG8, LETM1, LETMD1, LGALS1, LGALS3, LGALS3BP, LGALS8, LHFPL3, LIG3, LIMA1, LIMS1, LIN7C, LITAF, LLPH, LMAN1, LMAN2, LMF2, LMNA, LMNB1, LNPEP, LONP1, LPCAT1, LPCAT4, LPGAT1, LPL, LRP1, LRP8, LRPPRC, LRRC15, LRRC47, LRRC59, LRRC7, LRRC8A, LRRC8D, LSM12, LSM14A, LSM14B, LSR, LTAP1, LTBR, LTF, LUC7L2, LYAR, LYPD3, LYPLA1, LYZ, LZTS2, M6PR, MACF1, MACROD1, MACROH2A1, MAGED2, MAIP1, MAN1B1, MANF, MAP2K1, MAP4, MAP4K1, MAP7, MAPK1, MAPK8IP3, MAPRE1, MARCHF5, MARK1, MARS1, MATR3, MAZ, MBNL1, MBOAT7, MCAM, MCAT, MCCC1, MCCC2, MCM3, MCM3AP, MCM4, MCM5, MCM6, MCM7, MCTP2, MCU, MDH2, MDK, MDN1, MELTF, MEST, MET, METAP1, METTL15, METTL16, METTL17, MFGE8, MFN1, MFN2, MGST1, MGST2, MGST3, MICA, MICOS13, MICU1, MICU2, MISP, MKI67, MLEC, MMP14, MMP15, MMRN2, MMS19, MOB1B, MOGS, MORF4L2, MPC2, MPG, MPO, MPV17, MPV17L2, MPZL1, MRC2, MRM3, MRPL10, MRPL11, MRPL13, MRPL14, MRPL15, MRPL16, MRPL17, MRPL19, MRPL20, MRPL22, MRPL23, MRPL24, MRPL27, MRPL28, MRPL3, MRPL32, MRPL33, MRPL34, MRPL37, MRPL39, MRPL4, MRPL44, MRPL46, MRPL47, MRPL48, MRPL53, MRPL55, MRPL57, MRPL58, MRPL9, MRPS11, MRPS12, MRPS14, MRPS15, MRPS16, MRPS17, MRPS18A, MRPS2, MRPS21, MRPS22, MRPS25, MRPS27, MRPS30, MRPS34, MRPS5, MRPS7, MRPS9, MRRF, MSH2, MSH6, MSI2, MSLN, MSN, MT-ATP6, MT-CO2, MTA2, MTARC1, MTCH1, MTCH2, MTG1, MTG2, MTHFD1, MTHFD1L, MTHFD2, MTOR, MTPAP, MTREX, MTRFR, MUC16, MUC5B, MYADM, MYBBP1A, MYDGF, MYH10, MYH9, MYL12B, MYL6, MYLK, MYO1B, MYO1C, MYO1E, MYO6, MYOF, MYORG, NAA10, NACA, NAGK, NAMPT, NAP1L1, NASP, NAT10, NAT14, NCAPD2, NCBP2AS2, NCCRP1, NCEH1, NCKAP1, NCLN, NCOR1, NCR3LG1, NCSTN, NDC1, NDUFA10, NDUFA13, NDUFA6, NDUFA9, NDUFAF6, NDUFB10, NDUFS1, NDUFS2, NDUFS3, NDUFS6, NEB, NECTIN1, NECTIN2, NECTIN3, NEGR1, NEK6, NELFE, NFIC, NGDN, NHERF2, NHP2, NHS, NHSL3, NIBAN2, NIFK, NIPSNAP2, NKX6-2, NME1, NME2, NME3, NNT, NOA1, NOB1, NOC2L, NOC3L, NOC4L, NOD1, NOL10, NOL12, NOL6, NOL7, NOL9, NOLC1, NONO, NOP14, NOP16, NOP2, NOP53, NOP56, NOP9, NOTCH2, NPEPPS, NPHP3, NPM1, NPR1, NPR3, NPTN, NQO1, NRAS, NRM, NRP1, NRP2, NRXN3, NSA2, NSDHL, NSF, NSUN2, NSUN4, NSUN5, NT5DC1, NT5DC2, NT5E, NTHL1, NTMT1, NTPCR, NUCLEOLIN, NUDC, NUDT16L1, NUDT21, NUFIP2, NUMA1, NUMB, NUP107, NUP153, NUP155, NUP160, NUP188, NUP205, NUP210, NUP214, NUP62, NUP93, NUSAP1, NXF1, NXT1, OAS3, OAT, OCIAD2, OGDH, OGFR, OPA1, OPA3, OR5AC2, OR8G1, ORAI1, ORC1, ORC3, ORC4, ORC5, OSBPL11, OSTC, OTULINL, OXCT1, OXSR1, P4HA1, P4HB, PA2G4, PABPC1, PABPC4, PABPN1, PACC1, PADI1, PAICS, PAK1IP1, PALLD, PARK7, PARL, PARP1, PARP2, PAWR, PC, PCARE, PCBP1, PCBP2, PCCB, PCDH20, PCDH7, PCID2, PCK2, PCMT1, PCNA, PDCD6, PDCD6IP, PDGFRB, PDHA1, PDHB, PDHX, PDIA3, PDIA6, PDLIM5, PDLIM7, PDS5A, PDXDC1, PEBP1, PEF1, PELO, PELP1, PES1, PEX11A, PEX11B, PEX16, PEX3, PFKFB1, PFKL, PFKM, PFKP, PFN1, PFN2, PGAM1, PGAM5, PGK1, PGPEP1, PGRMC2, PHACTR3, PHB1, PHB2, PHC2, PHF5A, PHF6, PHGDH, PICALM, PIEZO1, PIGK, PIGR, PIGS, PIGT, PIGU, PIK3C2A, PIMREG, PIP, PIP5K1C, PISD, PKM, PKP3, PLAUR, PLD1, PLD3, PLEC, PLEKHA5, PLEKHG4, PLK1, PLOD1, PLOD2, PLP2, PLPP1, PLPP2, PLRG1, PLS3, PLXNA1, PLXNA3, PLXNB1, PLXNB2, PLXND1, PMPCB, PNKP, PNO1, PNPLA8, PODXL, PODXL2, POLD3, POLDIP2, POLDIP3, POLR1D, POLRMT, PON2, POP7, PPA1, PPA2, PPIA, PPIB, PPIC, PPIF, PPME1, PPP1CA, PPP1CB, PPP1R10, PPP2CB, PPP2R1A, PPP2R2A, PPP2R5D, PPT1, PRAF2, PRC1, PRDX1, PRDX2, PRDX3, PRDX4, PRDX5, PRDX6, PREB, PRIM1, PRIM2, PRKACA, PRKAG1, PRKCA, PRKCSH, PRKDC, PRKRA, PRMT1, PRNP, PROCR, PRORP, PRPF19, PRPF3, PRPF31, PRPF4, PRPF40A, PRPF6, PRPF8, PRPS1, PRPS2, PRPSAP1, PRR3, PRRC2A, PRRC2C, PRSS21, PRTN3, PSIP1, PSMA1, PSMA2, PSMA4, PSMA6, PSMA7, PSMB2, PSMB3, PSMC1, PSMC3, PSMC4, PSMC5, PSMC6, PSMD12, PSMD14, PSMD2, PSMD3, PSMD6, PSPC1, PTBP1, PTBP3, PTCD2, PTDSS1, PTGFRN, PTH, PTK7, PTMA, PTP4A1, PTPMT1, PTPN1, PTPN11, PTPRA, PTPRE, PTPRF, PTPRJ, PTPRK, PTPRM, PTPRS, PTRH1, PTRH2, PUM1, PUM3, PUS1, PUSL1, PVR, PWP2, PWWP3A, PXMP4, PYCR1, PYCR2, QARS1, QPCTL, QSOX2, RAB10, RAB11B, RAB12, RAB13, RAB14, RAB18, RAB1A, RAB1B, RAB21, RAB22A, RAB23, RAB24, RAB27A, RAB2A, RAB32, RAB34, RAB35, RAB42, RAB5A, RAB5B, RAB5C, RAB6A, RAB7A, RAB8A, RAB9A, RABL3, RAC1, RAC2, RACGAP1, RACK1, RAE1, RALA, RALY, RAN, RANBP2, RAP1A, RAP1B, RAP2C, RARS1, RARS2, RBBP4, RBFA, RBIS, RBM14, RBM22, RBM25, RBM27, RBM33, RBM39, RBM4, RBM42, RBMS1, RBMX, RBMXL1, RCC1, RCC1L, RCC2, RCN1, RDH11, REEP3, REEP4, REEP5, RELL1, RER1, RETSAT, REXO4, RFC1, RFC2, RFC3, RFC4, RFC5, RFK, RFT1, RGS7, RHBDD2, RHBDF2, RHEB, RHEBL1, RHOA, RHOB, RHOC, RHOF, RHOG, RHOT2, RIPK4, RMP64, RNF213, RNGTT, RNMT, RNPC3, ROBO1, ROR2, ROS1, RPA1, RPF2, RPL10, RPL10A, RPL11, RPL12, RPL13, RPL13A, RPL14, RPL15, RPL17, RPL18, RPL18A, RPL19, RPL21, RPL22, RPL23, RPL23A, RPL24, RPL26, RPL26L1, RPL27, RPL27A, RPL28, RPL29, RPL3, RPL30, RPL31, RPL32, RPL34, RPL35, RPL35A, RPL36, RPL36A, RPL36AL, RPL37, RPL37A, RPL38, RPL39, RPL4, RPL5, RPL6, RPL7, RPL7A, RPL7L1, RPL8, RPLP0, RPLP1, RPLP2, RPN1, RPN2, RPP30, RPRD1B, RPS10, RPS11, RPS12, RPS13, RPS14, RPS15, RPS15A, RPS16, RPS17, RPS18, RPS19, RPS19BP1, RPS2, RPS20, RPS21, RPS23, RPS24, RPS25, RPS26, RPS27, RPS27A, RPS28, RPS29, RPS3, RPS3A, RPS4X, RPS5, RPS6, RPS6KA3, RPS7, RPS8, RPS9, RPSA, RPTOR, RPUSD3, RRAS, RRAS2, RRBP1, RRM1, RRP1, RRP12, RRP1B, RRP36, RRP7A, RRP8, RRS1, RSL1D1, RSL24D1, RTCB, RTN3, RTN4, RTRAF, RUVBL1, RUVBL2, S100A10, S100A11, S100A4, S100A7, S100A8, S100A9, S1PR3, SAFB2, SAMHD1, SAMM50, SAR1A, SARNP, SART1, SBF1, SBSN, SCAF11, SCAMP2, SCAMP3, SCAMP4, SCARB1, SCCPDH, SCD5, SCFD1, SCN11A, SCPEP1, SCRIB, SDAD1, SDC1, SDC2, SDCBP, SDF2, SDHA, SDHB, SDR39U1, SEC11A, SEC13, SEC16A, SEC22B, SEC23A, SEC23B, SEC24C, SEC61A1, SEC61B, SEC63, SEH1L, SELENOH, SELENOO, SEMA3C, SEMA4B, SEPTIN2, SEPTIN8, SERBP1, SERF2, SERPINB12, SERPINB3, SERPINB4, SERPINH1, SETSIP, SF1, SF3A3, SF3B1, SF3B2, SF3B3, SF3B4, SF3B6, SFPQ, SFXN1, SFXN2, SFXN3, SGPL1, SH3BP4, SHC1, SHISA4, SHMT2, SIGMAR1, SIRPA, SLC12A2, SLC12A7, SLC16A1, SLC16A3, SLC16A7, SLC19A1, SLC1A3, SLC1A4, SLC1A5, SLC25A1, SLC25A10, SLC25A11, SLC25A12, SLC25A13, SLC25A15, SLC25A17, SLC25A19, SLC25A20, SLC25A22, SLC25A24, SLC25A3, SLC25A32, SLC25A4, SLC25A5, SLC25A6, SLC26A2, SLC26A6, SLC27A3, SLC27A4, SLC29A1, SLC2A1, SLC2A3, SLC30A1, SLC30A5, SLC30A7, SLC31A1, SLC33A1, SLC35B2, SLC35F6, SLC38A1, SLC38A2, SLC38A5, SLC39A10, SLC39A14, SLC39A6, SLC39A7, SLC3A2, SLC44A1, SLC44A2, SLC4A7, SLC5A6, SLC61A1, SLC6A6, SLC75A1, SLC7A1, SLC7A11, SLC7A5, SLFN5, SLIRP, SLITRK5, SLPI, SLTM, SLX9, SMARCA5, SMC1A, SMC2, SMCHD1, SMG1, SMNDC1, SMPD4, SMPDL3B, SMU1, SND1, SNRNP200, SNRNP40, SNRNP70, SNRPA, SNRPA1, SNRPB, SNRPD1, SNRPD2, SNRPD3, SNTB2, SNU13, SNX1, SOAT1, SOD1, SORBS2, SORBS3, SORT1, SPCS2, SPCS3, SPINT1, SPNS1, SPOUT1, SPRR1B, SPTAN1, SPTB, SPTBN1, SPTLC1, SPTY2D1, SQOR, SRC, SRM, SRP14, SRP19, SRP54, SRP68, SRP72, SRP9, SRPRA, SRPRB, SRRT, SRSF3, SRSF4, SRSF5, SRSF7, SRSF9, SSBP1, SSR1, SSR3, SSR4, SSRP1, STAG2, STAMBPL1, STAT1, STAT3, STATH, STEAP3, STIM2, STIP1, STK25, STOM, STOML2, STON2, STRA6, STRAP, STRIP2, STT3A, STT3B, STX5, SUB1, SUCLA2, SUCLG1, SUCLG2, SULT1A4, SURF4, SUSD2, SYNCRIP, SYNE1, SYNGR2, SYNPO, SYPL1, TACSTD2, TAF15, TAF4B, TALDO1, TAMM41, TAOK2, TARDBP, TARS1, TARS2, TBL2, TCERG1, TCP1, TEAD1, TECR, TES, TEX10, TFAM, TFB1M, TFB2M, TFG, TFRC, TGFBI, TGM2, THEM6, THRAP3, THY1, THYN1, TIMM17A, TIMM17B, TIMM21, TIMM23, TIMM29, TIMM44, TIMM50, TK1, TKT, TLN1, TM9SF3, TMA16, TMBIM6, TMCO1, TMED10, TMED9, TMEFF1, TMEM126A, TMEM126B, TMEM132A, TMEM160, TMEM165, TMEM214, TMEM217, TMEM223, TMEM263, TMEM33, TMEM43, TMEM47, TMEM67, TMEM87A, TMEM97, TMOD3, TMPO, TMT1A, TMT1B, TMTC3, TNFRSF10A, TNFRSF10B, TNFRSF1B, TNIK, TNPO1, TNPO3, TOE1, TOMM20, TOMM40, TOP1, TOP1MT, TOR1AIP1, TOR1AIP2, TOR1B, TPBG, TPI1, TPM1, TPM2, TPM4, TPP1, TPX2, TRABD, TRAM1, TRANK1, TRAP1, TRIM14, TRIM25, TRIM28, TRIM3, TRIM33, TRIP11, TRIP12, TRIP13, TRMT10C, TRMT2B, TRNT1, TSFM, TSG101, TSLIG3A, TSPAN4, TSPO, TSR1, TUBA1A, TUBA1C, TUBA4A, TUBB, TUBB2A, TUBB4A, TUBB4B, TUBB6, TUBG1, TUFM, TULP3, TVP23C, TXN, TXNIP, TYMP, U2AF2, UBA1, UBA52, UBAC2, UBAP2L, UBE2L3, UBE2V1, UBLCP1, UFL1, UGDH, UGT8, ULBP2, UNC45A, UQCC5, UQCR10, UQCRC1, UQCRC2, UQCRFS1, UQCRQ, URB1, USP10, USP39, USP7, UTP11, UTP14A, UTP15, UTP18, UTP20, UTP3, UTRN, VAPA, VAPB, VARS1, VASN, VCL, VCP, VDAC1, VDAC2, VDAC3, VEZF1, VIM, VKORC1, VKORC1L1, VMP1, VPS35, VPS35L, VRK1, VTN, WARS1, WBP11, WDHD1, WDR36, WDR43, WDR46, WDR5, WDR76, WLS, WWP1, XPO1, XPO7, XPOT, XRCC5, XRCC6, XRN2, YARS1, YARS2, YBEY, YBX1, YIF1A, YIPF5, YLPM1, YME1L1, YTHDF2, YWHAG, YWHAQ, YWHAZ, YY1, ZC2HC1A, ZC3H15, ZC3HAV1, ZCCHC17, ZCCHC4, ZCCHC8, ZCCHC9, ZCRB1, ZDHHC5, ZG16B, ZMPSTE24, ZNF207, ZNF22, ZNF326, ZNF48, ZNF512, ZNF512B, ZNF579, ZNF593, ZNF598, ZNF622, ZNF706, ZNHIT3, ZSCAN5A, ZSWIM6
